Gene lists read by software from the paper's tables and supplementary files (Rummagene). Names were converted to human gene symbols, whatever the organism studied; row order is not kept.

Genes (25): ZCCHC13, SLC25A10, HSD17B7, HMOX1, PTMS, PPP1R3A, NDUFB11, POLG2, TIGAR, MTX2, ZCCHC12, HSCB, ZFYVE1, SDHAF4, RNF148, ZFAND1, SLC25A33, TOPORS, NDUFA1, APEX2, BSPRY, ZNF92, MARCHF11, NR1D1, MRPL16
Column: main.pdf-2-Gene

Paper: PMC10318509
